Gene lists read by software from the paper's tables and supplementary files (Rummagene). Names were converted to human gene symbols, whatever the organism studied; row order is not kept.

Genes (5): CCL22 CLIC1 FBP2 QSOX1 SDCBP
Column: cancers-17-01658.nxml-Table_1-Protein

Paper: PMC12110133
